Paper: PMC9528698 (part 31 of 51)
Source: Rummagene, which extracts columns of genes from supplementary tables. Genes are given as human symbols even where the study used another organism, and not in the table's order.

Column: NIHMS1835045-supplement-Supp_table_17.xlsx-PKP2_control-Gene
Genes (801): A2M, AAMDC, AASS, ABCA5, ABHD3, ABLIM1, ABTB1, ACADSB, ACSF2, ACSL1, ACSS3, ACVR2B, ADAM10, ADAMTS5, ADCY2, ADCYAP1R1, ADGRD1, ADGRF5, ADGRL2, ADIPOR2, ADRA1B, AFF1, AFF3, AGAP4, AGMO, AGO4, AGTR1, AJAP1, AK8, AKAP13, AKT3, ALDH1A2, ALDH6A1, ALDH7A1, ALG10B, AMY2B, ANAPC16, ANK3, ANKRA2, ANKRD28, ANKRD31, ANKRD36C, ANKS1A, ANTXR2, ANXA3, ARHGAP10, ARHGAP18, ARHGAP21, ARHGAP24, ARHGAP26, ARHGEF26, ARHGEF28, ARHGEF7, ARID1B, ARID4A, ARID5B, ARL15, ARMC2, ARRDC2, ASAP1, ASAP2, ASCC1, ATG16L2, ATG2B, ATG4C, ATL1, ATOSA, ATP10A, ATP10D, ATP8A2, ATP9A, AUH, BABAM2, BACH2, BBS2, BBS4, BBS9, BCAS3, BCKDHB, BCL2, BCL2L11, BCL2L13, BCL7A, BEAN1, BMP2, BMP4, BNIP3L, BOD1, BPHL, BRI3BP, BROX, BTBD8, BTG2, C18orf54, C1orf21, C2CD5, C5, C9orf72, CADPS2, CARMIL1, CAT, CCDC171, CCDC28A, CCDC30, CCDC68, CCND3, CCNDBP1, CCNG2, CCSAP, CD40, CD99, CDC14A, CDH13, CDH2, CDK15, CDK19, CDKAL1, CELF2, CENPC, CEP128, CEP192, CEP290, CEP350, CERS6, CFH, CFLAR, CHPT1, CHST7, CILK1, CIRSR, CLASP1, CLASP2, CLEC2D, CLK1, CLMN, CNBD1, CNKSR2, CNKSR3, CNNM2, CNOT6L, CNTRL, COL13A1, COL21A1, COL4A1, COL4A2, COLEC12, CORIN, CP, CPA6, CPAMD8, CPEB1, CRACD, CRADD, CRBN, CREB3L4, CREBL2, CREBRF, CRIM1, CRISPLD1, CRPPA, CSAD, CSNK1E, CTDSPL, CTSF, CTTNBP2, CYBRD1, CYP4B1, DAAM2, DAPK1, DCAF6, DCAF8, DDIT4, DDX60, DDX60L, DENND1A, DENND4C, DENND6A, DGKE, DGKH, DHX15, DHX40, DIP2C, DIPK1C, DOCK11, DOCK5, DOCK9, DUSP19, DYM, DYNC1I1, DYNC2LI1, EAF2, ECHDC2, EEF2K, EFCAB6, EFHD1, EFR3A, EGFR, EIF4E3, ELAPOR2, ELF1, ELP1, ELP2, ENGASE, ENOX2, EPS15, ERRFI1, ETNK2, ETV5, EVA1C, EXTL2, EZH1, FAM111A, FAM117B, FAM13A, FAM162B, FAM204A, FAM221A, FAXDC2, FBXL20, FBXL3, FBXL4, FBXO3, FBXO32, FBXO42, FCHO2, FCHSD2, FGD4, FGF1, FGFR1OP2, FHIP1B, FHIT, FIGN, FKBP5, FLVCR2, FMNL2, FMR1, FNIP2, FOLH1, FOSB, FOSL2, FOXN3, FOXO1, FOXO3, FOXP1, FRS3, FSTL1, GAB1, GABPA, GALC, GALNT7, GALR1, GATA6, GDAP1, GHR, GK, GLCCI1, GLI3, GLIPR1L2, GLIS3, GLUL, GLYATL2, GNAI1, GNB5, GPHN, GPR137B, GPRASP1, GPRC5B, GRB10, GRB14, GREB1, GTF2A1, GULP1, HACE1, HBB, HBP1, HEATR6, HECA, HELB, HERC3, HERC6, HERPUD2, HLF, HLX, HMGCLL1, HMGN5, HNRNPH1, HP1BP3, HPS3, HS3ST1, HS6ST2, HSD17B11, HSD17B4, HSD17B7, HTR4, ICA1L, IDS, IFT74, IGF1R, IGF2R, IGFBP5, IL16, IL1RAPL1, IMMP2L, IMPA1, INO80E, INPP4A, INPP5A, INPP5F, INSR, INTS6, IP6K2, IPMK, IPO11, IRAK3, IRS1, IRS2, ITGA1, ITGB8, JAK1, JMY, KALRN, KANK1, KAT2B, KAT6B, KCNA2, KCNB1, KCNMA1, KCNQ3, KCNT2, KCTD1, KCTD18, KCTD3, KCTD9, KDM3A, KIAA0586, KIAA0825, KIDINS220, KIF13A, KIF13B, KIF5C, KITLG, KIZ, KLF12, KLF15, KLF6, KLF7, KLF8, KLF9, KLHL24, KLHL29, LAMA3, LAMB1, LAMP2, LDAF1, LENG8, LEPR, LGMN, LHFPL6, LIFR, LIN7A, LMBRD1, LMLN, LMX1A, LNPEP, LONRF2, LPIN3, LRBA, LRMDA, LRRC20, LRRC37B, LRRK2, LSM11, LZTS3, MAB21L1, MAGI2, MAMDC2, MAN1A1, MAP1B, MAP2, MAP3K20, MAP3K3, MAP3K6, MAPK8, MARCHF8, MARF1, MARK3, MASP1, MBNL1, MBNL2, MBNL3, MBOAT2, MBTD1, MCM7, MCOLN3, MEAK7, MED13L, MED23, MEOX2, MERTK, MFAP5, MIB1, MINDY2, MITF, MKLN1, MLLT3, MME, MMUT, MOB3B, MRC1, MRNIP, MRTFA, MTM1, MTMR12, MTMR14, MTR, MTSS1, MTURN, MTUS1, MXI1, MYO9A, N4BP2L1, NAALADL2, NADK, NAE1, NAP1L1, NBEA, NBPF11, NBPF26, NBR1, NCKAP5, NCKIPSD, NCOA2, NCOA3, NDC80, NEDD4, NEGR1, NEK7, NEO1, NET1, NFASC, NFATC2, NFKBIA, NFKBIZ, NHS, NHSL1, NIBAN1, NIPBL, NLRP1, NNMT, NPAS3, NRXN3, NUBPL, NUDT16, OGA, OGFRL1, OGT, OPHN1, OSBPL8, OSBPL9, PABIR2, PAIP2, PAM, PAN2, PAN3, PAPLN, PARD3, PARD3B, PC, PCDHB9, PCM1, PCMTD1, PCMTD2, PCSK6, PDCD4, PDGFD, PDK3, PDK4, PDLIM1, PDS5A, PDZD2, PDZRN4, PER1, PHACTR1, PHF21B, PHIP, PHLDA1, PHLPP1, PIAS1, PID1, PIGZ, PIK3C3, PIK3CA, PIK3IP1, PIK3R1, PIP4K2A, PITPNM2, PIWIL4, PLA2G6, PLEKHA1, PLEKHA2, PLEKHH2, PLEKHM3, PLSCR4, PLXDC2, PLXNA2, PNPLA7, POC1B, PODN, POGZ, POU2AF3, PPIL6, PPM1B, PPP2R1B, PPP6R3, PRDM8, PRELID2, PREX2, PRICKLE2, PRIMA1, PRIMPOL, PRKAG2, PRKAR2B, PRKX, PRPS1, PRR16, PRTG, PTBP2, PTEN, PTGR3, PTK2B, PTPN13, PTPN9, PTPRG, PTPRM, PWWP3B, PXDNL, QSOX1, RAB40B, RAB8B, RABEP1, RABL2B, RAD21, RAD51B, RADIL, RADX, RAI2, RALGPS2, RAMP2, RANBP17, RANBP9, RAP1A, RAPGEF2, RAPGEF4, RAPGEF5, RASA2, RASSF4, RB1CC1, RBMS3, RBPMS, RCN2, RDH10, REN, REPS1, REPS2, RERE, RETREG1, RETREG3, RFNG, RFTN2, RGCC, RGS11, RGS7BP, RHOBTB3, RIMKLB, RIMOC1, RIMS1, RMND5A, RND3, RNF115, RNF125, RNF130, RNF144A, RNF146, RNF217, RNPC3, ROR1, RORA, RP2, RPS6KA5, RSRP1, SAMHD1, SCN7A, SCP2, SDCBP, SDK1, SECISBP2L, SERINC1, SERP2, SESN1, SESN3, SETDB2, SEZ6L, SH3BGRL, SH3GLB2, SH3RF3, SHISA3, SHISA6, SHROOM3, SIRT1, SIRT5, SLC10A6, SLC12A2, SLC12A6, SLC15A2, SLC22A15, SLC25A18, SLC25A36, SLC25A45, SLC31A2, SLC35D2, SLC35E3, SLC43A1, SLC44A1, SLC45A1, SLC49A4, SLC66A3, SLC7A8, SLC9B1, SLITRK4, SLU7, SLX4IP, SMAD4, SMCHD1, SMIM14, SMYD3, SNCAIP, SNX13, SNX2, SOCS2, SORBS1, SORBS3, SORCS1, SORT1, SOS1, SOS2, SOX13, SOX5, SP110, SP4, SPATA18, SPATA6, SPATA9, SPEF2, SPINK13, SPOPL, SPPL3, SPRED2, SRGAP1, SRGAP2, SRSF6, SSX2IP, STIM1, STK17B, STK24, STK38, STK39, STOM, STX7, STXBP6, SUB1, SUGCT, SULF1, SULT1C4, SUPT3H, SUSD4, SWT1, SYNE1, SYNPO2, SYTL4, TACC1, TAF4B, TAMM41, TAPT1, TASOR, TBC1D1, TBC1D15, TBC1D17, TBC1D32, TBCK, TCF12, TCP11L2, TCTN2, TDRD5, TESPA1, TFDP2, TFPI, TGFB2, THSD4, TIAM1, TIPARP, TLN2, TLR5, TM7SF3, TMEM116, TMEM123, TMEM131L, TMEM132C, TMEM143, TMEM144, TMEM185A, TMEM204, TMEM245, TMEM255A, TMEM50B, TMEM71, TMPRSS11A, TMT1A, TNIK, TNRC6B, TNS2, TOP2B, TOR1AIP1, TPCN1, TPD52L1, TPK1, TRA2A, TRIM22, TRIO, TRMT1L, TSC22D1, TSC22D3, TSHR, TSPAN6, TUB, TXNDC16, TXNIP, UACA, UBALD2, UBAP1L, UBE2H, UBR2, UBR5, UHRF2, UNKL, USP24, USP40, USP53, USP54, UST, UTRN, VAMP7, VIT, WARS2, WASF2, WASF3, WASHC3, WDFY2, WDFY3, WDR19, WDR48, WDTC1, WEE1, WWOX, XG, XKR6, XPO1, YAF2, YPEL1, YPEL2, YPEL3, ZBTB16, ZBTB20, ZBTB8A, ZC2HC1A, ZFAND5, ZFHX3, ZFP30, ZMAT1, ZNF14, ZNF233, ZNF234, ZNF235, ZNF263, ZNF274, ZNF280D, ZNF385D, ZNF438, ZNF442, ZNF462, ZNF471, ZNF518A, ZNF519, ZNF540, ZNF577, ZNF615, ZNF667, ZNF726, ZNF780B, ZNF793, ZNF844, ZRANB1

Column: NIHMS1835045-supplement-Supp_table_17.xlsx-PVneg_control-Gene
Genes (1241): AARS2, ABCA10, ABCA2, ABCA3, ABCC5, ABCG2, ABI3BP, ABLIM1, ABLIM3, ACAD10, ACSF2, ADAM23, ADAM32, ADAMTS10, ADAMTS13, ADAMTS3, ADAMTS6, ADCY2, ADCY9, ADD1, ADD3, ADGRA3, ADGRL2, ADRA1B, AFAP1L2, AFDN, AFF1, AFF3, AGAP1, AGAP9, AGMO, AGPAT3, AGPAT4, AGPS, AHDC1, AHNAK2, AIDA, AK5, AKAP11, AKAP13, AKT2, AKT3, ALCAM, ALDH5A1, ALG10B, ALPK1, ANAPC4, ANK2, ANK3, ANKFY1, ANKRD10, ANKRD11, ANKRD16, ANKRD28, ANKRD29, ANKRD36, ANKRD36C, ANKRD6, ANKS1A, ANO1, ANO2, ANOS1, ANTXR1, ANTXR2, ANXA4, AOPEP, AP4B1, APAF1, APBB2, APLF, APPBP2, ARFGEF3, ARHGAP10, ARHGAP18, ARHGAP21, ARHGAP22, ARHGAP25, ARHGAP26, ARHGAP33, ARHGAP42, ARHGEF26, ARHGEF28, ARHGEF37, ARHGEF6, ARHGEF7, ARL15, ARMC2, ARNT2, ARSJ, ASAP1, ASAP2, ATF7IP, ATG10, ATG2B, ATG4C, ATOSA, ATP10A, ATP10D, ATP11A, ATP9A, ATXN1, ATXN7, ATXN7L1, AUH, AUTS2, AXIN1, AZIN2, BABAM2, BACH2, BBS2, BBS9, BBX, BCL2L11, BEND7, BICC1, BICD1, BICRAL, BLTP1, BMP2K, BMP4, BMP5, BMP6, BOC, BORCS8-MEF2B, BPHL, BPTF, BRI3BP, BTBD8, BTBD9, BTN3A1, BTN3A3, BTRC, C10orf90, C14orf132, C19orf44, C1QTNF7, C2CD5, C2orf92, C9orf153, CAAP1, CACHD1, CACNA2D1, CACNB4, CADM1, CADPS2, CAMK1D, CAPRIN2, CARMIL1, CARNMT1, CARS2, CASK, CASTOR2, CATSPER2, CATSPERG, CATSPERT, CCDC125, CCDC146, CCDC149, CCDC171, CCDC191, CCDC30, CCDC7, CCDC88A, CCDC92, CCDC93, CCND3, CCNG2, CCSAP, CD109, CDC42BPB, CDH11, CDHR3, CDK14, CDK15, CDK6, CDKL5, CDNF, CDYL, CELF2, CENPP, CEP112, CEP120, CEP126, CEP135, CEP152, CEP192, CEP290, CEP43, CEP44, CEP78, CEP83, CEP89, CFAP44, CFAP70, CFH, CHD6, CHN1, CHRDL1, CHST7, CHSY3, CILK1, CIMIP6, CLASP1, CLASP2, CLDN18, CLEC2D, CLMN, CLYBL, CMKLR2, CMYA5, CNBD1, CNKSR2, CNKSR3, CNOT6, CNTN4, COBLL1, COG7, COL14A1, COL16A1, COL21A1, COL22A1, COL24A1, COL4A5, COL8A1, COLEC12, COLGALT2, COMP, CORIN, CPAMD8, CPEB2, CPEB3, CPED1, CPQ, CRACD, CRACR2A, CRADD, CREB5, CREBBP, CREBRF, CRHBP, CRIM1, CRISPLD1, CROCC, CRPPA, CRTC1, CRYGS, CRYL1, CSAD, CSGALNACT1, CSNK1G1, CSRNP3, CTBP2, CTDSPL, CTIF, CTPS2, CUBN, CUL4B, CUL9, CYFIP1, CYP19A1, CYS1, CYSLTR1, CYTH3, DACT2, DAPK1, DAZAP1, DCBLD2, DCDC2C, DDAH1, DDB2, DDX17, DDX59, DDX60, DDX60L, DENND1A, DENND4C, DENND6B, DHRSX, DHX58, DIAPH1, DICER1, DIP2C, DISP1, DLG3, DLGAP1, DMTF1, DMXL1, DNAAF11, DNAAF5, DNAAF9, DNAH1, DNM1, DOC2B, DOCK1, DOCK11, DOCK7, DOCK9, DOK5, DOK6, DOP1A, DPYD, DPYSL3, DROSHA, DST, DTWD2, DTX4, DUOXA1, DUSP19, DYNC2LI1, DYRK2, DZIP1, DZIP1L, EAF2, EBF2, ECHDC2, ECM2, EDA, EDIL3, EDNRA, EEF2K, EEIG2, EFCAB11, EFL1, EFR3A, EHBP1L1, EIF2AK2, EIF4E3, ELAPOR2, ELF1, ELMO1, ENC1, ENGASE, ENOX1, ENOX2, ENTREP1, EPB41L4A, EPC2, EPDR1, EPG5, EPHA3, EPS15, EPSTI1, ERAP2, ERCC6, ERGIC1, ESR1, ESYT2, ETV1, EVA1C, EVC, EVI5, EVL, EXOC2, EXOC6, EXOC6B, EXT1, EZH1, FAAH2, FAF1, FAIM, FAM107B, FAM111A, FAM117B, FAM13A, FAM156A, FAM174B, FAM193A, FAM20A, FAM234A, FAM78B, FANCL, FARP1, FARS2, FAT4, FAXDC2, FBN1, FBXL20, FBXO42, FBXW4, FCHO2, FCHSD2, FER, FERMT1, FGD4, FGD5, FGF14, FGFR1OP2, FHIT, FIG4, FIGN, FLI1, FLRT2, FMNL2, FMNL3, FNBP1, FNDC1, FNDC5, FNIP2, FOSB, FOXN3, FOXO3, FOXP1, FOXP4, FREM1, FRK, FRRS1, FRY, FSD1L, FTO, FUT8, GAB1, GABPB2, GALC, GALM, GALNT10, GALNT11, GALNT18, GALNT7, GALNT8, GAMT, GANC, GAP43, GAREM1, GATA6, GCH1, GCNA, GDPD5, GEMIN8, GHR, GKAP1, GLCCI1, GLI2, GLI3, GLIPR1L2, GLIS1, GLS, GLYATL2, GMDS, GNAI1, GNAL, GNB5, GNG12, GOLGA3, GOLGA6L9, GOLGA8N, GOLM1, GOLM2, GPC3, GPCPD1, GPI, GPLD1, GPR137B, GPRASP1, GPT2, GRB10, GREB1, GRIA1, GRK4, GSAP, GSDMB, GULP1, GVQW3, HACE1, HAPLN1, HBP1, HDAC4, HEATR5A, HEATR6, HECTD4, HEG1, HELB, HEMK1, HEPH, HERC1, HERC3, HERC5, HERC6, HHIPL1, HIC2, HLTF, HMBOX1, HMCN1, HMGCLL1, HP1BP3, HPS3, HSPA4L, HTR4, HTT, IDS, IFI44, IFIH1, IFT46, IGF1R, IGSF10, IGSF9B, IKZF2, IL16, IL17RD, IL1RAPL1, IMMP2L, INPP4A, INPP5A, INTS2, INTS3, INTS4, INTS7, INVS, IPO11, IQCJ-SCHIP1, IQCN, IQGAP2, IQSEC1, IQSEC3, IRAG2, IRS1, IRS2, ITGA1, ITGA2, ITGB5, ITGB8, ITPR1, ITPR3, ITSN1, IVNS1ABP, JAK2, JAM2, JAM3, JARID2, JCAD, JHY, JMJD1C, JMY, KALRN, KAT2B, KAT6B, KATNAL1, KCNAB1, KCNC4, KCNMA1, KCNMB4, KCNN3, KCNQ3, KCNT2, KCTD18, KCTD3, KCTD8, KDM1A, KDM2B, KDM3A, KDM6A, KIAA0586, KIDINS220, KIF13A, KIF13B, KIF16B, KIF3C, KIFAP3, KIRREL3, KITLG, KL, KLC1, KLF12, KLF7, KLF8, KLHDC10, KLHDC4, KLHL13, KLHL2, KLHL22, KLHL29, KLHL3, KNTC1, LAMA3, LAMB1, LCA5, LCAT, LDB1, LDLRAD4, LEF1, LENG8, LEPR, LGR4, LGR5, LHFPL2, LHFPL6, LIMCH1, LMCD1, LMF1, LMLN, LMO7, LMX1A, LNP1, LRBA, LRCH1, LRMDA, LRP5, LRRC1, LRRC34, LRRC37B, LRRC4C, LRRCC1, LRRK2, LTBP1, LTBP2, LYPLAL1, LZTS3, MACF1, MAGI2, MALRD1, MAML3, MAP1B, MAP2, MAP2K5, MAP3K1, MAP3K4, MAP3K5, MAP3K6, MAP3K7CL, MAP4, MAP4K3, MAP4K5, MAP6, MAPK1, MAPK10, MAPK8, MARCHF8, MARF1, MAST4, MATCAP2, MB21D2, MBOAT1, MBOAT2, MBP, MC1R, MCC, MCM6, MCUB, MDFIC, MDGA1, MECOM, MED12, MED12L, MED13L, MED27, MEOX2, METTL15, METTL24, METTL25, METTL6, MFHAS1, MGMT, MID2, MIPEP, MITF, MLLT3, MLLT6, MME, MMP16, MMP24OS, MN1, MNAT1, MORC2, MOXD1, MPDZ, MPPED2, MRAP2, MRC1, MROH1, MRPS31, MSH2, MSH4, MTARC1, MTMR1, MTMR12, MTMR14, MTURN, MTUS1, MVB12B, MXI1, MYCBP2, MYEF2, MYH10, MYO15B, MYO1B, MYO1D, MYO1E, MYO5A, N4BP2L1, NAALADL2, NAB1, NAP1L1, NBEA, NBPF11, NBPF15, NBPF9, NCBP3, NCK2, NCKAP5, NDC80, NDE1, NEDD4, NEK11, NEK7, NEO1, NFASC, NFATC1, NFIA, NFKBIZ, NHS, NHSL1, NHSL2, NIBAN1, NIN, NINJ2, NINL, NKAIN3, NLRC5, NLRP1, NME5, NMNAT3, NOX4, NPAS3, NPDC1, NPFFR2, NPIPA1, NPIPB5, NPPB, NREP, NRG3, NRK, NRXN3, NSD2, NTM, NTN4, NTNG2, NUBPL, NYNRIN, OAS2, OCLN, OGA, OGT, OSBPL10, OSBPL6, OTUD7A, P2RY1, P2RY12, PACS1, PACS2, PACSIN2, PALD1, PALM2AKAP2, PAM, PAPLN, PAPPA, PAPSS1, PARD3, PARD3B, PARP12, PARP15, PARP4, PARP6, PATL2, PBX1, PBX3, PCMTD2, PCNX2, PCOLCE2, PCSK6, PCYOX1L, PDCD4, PDE4D, PDE5A, PDE7B, PDGFA, PDGFC, PDGFD, PDS5A, PDZD2, PEAK1, PELI1, PENK, PGAP2, PGPEP1, PHACTR2, PHC1, PHIP, PHKA2, PHLPP1, PI16, PIGZ, PIK3C3, PIK3CA, PIP4K2A, PITPNM2, PIWIL4, PKD1, PKNOX1, PKP4, PLA2R1, PLAGL1, PLCB4, PLCE1, PLEKHA1, PLEKHA2, PLEKHG1, PLEKHH2, PLEKHM3, PLGRKT, PLSCR4, PLXDC2, PLXNA2, PLXNA3, PM20D2, PNPLA7, PODN, PODNL1, POFUT3, POGZ, POLA1, PPFIBP1, PPFIBP2, PPIP5K1, PPP1CB, PPP2R1B, PPP2R2B, PPP2R2D, PRAG1, PRDM6, PRELID2, PREX2, PRICKLE2, PRIMA1, PRIMPOL, PRKAG3, PRKAR1B, PRKAR2B, PRKCA, PRKCE, PRKCH, PRKX, PRMT7, PROS1, PROSER2, PRPSAP1, PRR16, PRRX2, PRTFDC1, PRTG, PSD3, PSPH, PTCD2, PTCH2, PTK2B, PTPDC1, PTPN13, PTPN14, PTPN21, PTPN3, PTPN4, PTPN9, PTPRC, PTPRF, PTPRM, PTPRT, PUS10, QRICH2, QSER1, QTMAN, RAB11FIP3, RAB30, RAB40B, RABL2A, RAD51B, RADIL, RALGPS1, RANBP17, RAPGEF1, RAPGEF2, RAPGEF5, RASA2, RASL11B, RASSF2, RBAK-RBAKDN, RBM14-RBM4, RBM33, RBMS1, REPS1, REPS2, RERE, RETREG3, RFTN2, RFX3, RGCC, RGL1, RGS11, RGS7BP, RHOBTB1, RIMKLB, RIN2, RMDN2, RNF115, RNF130, RNF144A, RNF150, RNF213, RNF217, RNGTT, ROBO1, ROR1, RPH3AL, RPS6KA5, RPS6KA6, RPTOR, RSAD2, RTTN, RUFY3, RYR3, SAMD11, SAMD4A, SAMD4B, SAMD5, SAMD9L, SAP25, SCN9A, SCNN1D, SCUBE2, SEC31B, SEMA3C, SEMA5A, SENP7, SEPTIN11, SERGEF, SERTAD2, SESN1, SESN3, SETBP1, SETDB2, SEZ6L, SFMBT2, SFRP4, SFXN5, SGIP1, SGK3, SH3BGRL2, SH3GLB2, SH3RF3, SH3YL1, SHANK3, SHE, SHISA6, SHROOM1, SHROOM3, SHROOM4, SIN3B, SIPA1L1, SIPA1L2, SIPA1L3, SIRT5, SKI, SKP2, SLAIN1, SLAIN2, SLC10A6, SLC10A7, SLC12A6, SLC15A2, SLC25A40, SLC25A45, SLC26A11, SLC35E3, SLC35G2, SLC36A1, SLC38A6, SLC39A10, SLC39A11, SLC41A2, SLC44A1, SLC44A5, SLC46A3, SLC4A4, SLC9A9, SLC9B1, SLCO3A1, SLFN12L, SLFN13, SLIT1, SLK, SLX4IP, SMAD7, SMAD9, SMAP2, SMARCAL1, SMARCC1, SMCO4, SMOC2, SMURF1, SMYD5, SNCAIP, SNTB1, SNX24, SNX30, SORCS1, SORL1, SORT1, SOS2, SOX6, SOX8, SP100, SP110, SPAST, SPATA18, SPATA6L, SPATA9, SPECC1, SPEF2, SPESP1, SPIN1, SPOPL, SPRED2, SPTBN1, SPTLC2, SPTLC3, SRD5A1, SRD5A3, SSC5D, SSH1, SSX2IP, ST6GAL1, ST7, ST8SIA4, STAMBPL1, STARD13, STAT1, STAT2, STIM1, STK24, STK39, STON2, STOX2, STX7, STXBP5, STYXL1, SUCO, SULF1, SULT1C4, SUPT3H, SVEP1, SVIL, SVIP, SYNE1, SYNE2, SYNPO2, SYT17, SYTL2, SYTL3, TAB3, TAFA5, TANC2, TARBP1, TASOR, TBC1D1, TBC1D12, TBC1D19, TBC1D32, TBC1D5, TBC1D9B, TBCD, TBCK, TBL1XR1, TBX15, TBX19, TCEA3, TCEANC, TCF4, TCF7L2, TCP11L2, TDRD10, TDRD7, TEK, TENM1, TENM4, TENT4A, TFDP2, TGFB2, THBS4, THSD4, TIAM2, TIPARP, TIPE3, TLCD4-RWDD3, TLL2, TLN2, TLR1, TLR5, TM7SF3, TMEM117, TMEM131L, TMEM144, TMEM44, TMEM71, TMPO, TNFAIP8, TNFRSF25, TNFSF13B, TNK2, TNS3, TOP6BL, TP63, TPD52L1, TPK1, TRAF5, TRAK1, TRANK1, TRIM22, TRIM25, TRIO, TRMT1L, TRMT2B, TRMT9B, TRPS1, TSHZ1, TSHZ2, TSKS, TSPAN5, TTC28, TTC3, TTC39B, TTC7A, TTC7B, TTC8, TTL, TTLL4, TUBGCP3, TXNRD3, UACA, UBAP1L, UBE2E2, UBN2, ULK2, UNC5C, UPP2, UPRT, USP24, USP40, USP54, UTRN, VAV3, VPS41, VWA8, WARS2, WASF2, WDFY2, WDFY3, WDFY4, WDR27, WDR48, WDR59, WNK1, WNK2, WNT9A, XAF1, XG, XPO1, XPO7, XXYLT1, YEATS2, YLPM1, YPEL1, YTHDC1, ZBED8, ZBTB20, ZBTB4, ZC3H12B, ZC3HAV1, ZC4H2, ZDHHC21, ZFAT, ZFHX2, ZFHX3, ZFP2, ZFP90, ZFYVE28, ZMAT1, ZMIZ1, ZMYND8, ZNF117, ZNF138, ZNF229, ZNF235, ZNF236, ZNF25, ZNF263, ZNF274, ZNF280D, ZNF283, ZNF316, ZNF334, ZNF337, ZNF347, ZNF365, ZNF382, ZNF385D, ZNF407, ZNF418, ZNF420, ZNF438, ZNF44, ZNF462, ZNF470, ZNF471, ZNF500, ZNF516, ZNF519, ZNF521, ZNF527, ZNF528, ZNF532, ZNF546, ZNF559-ZNF177, ZNF571, ZNF573, ZNF577, ZNF587, ZNF608, ZNF618, ZNF630, ZNF667, ZNF678, ZNF704, ZNF710, ZNF717, ZNF737, ZNF780B, ZNF782, ZNF793, ZNF827, ZNF83, ZNF844, ZNF98, ZRANB1, ZSWIM5

Column: NIHMS1835045-supplement-Supp_table_17.xlsx-RBM20_control-Gene
Genes (745): ABCA3, ABCC5, ABI3BP, ABLIM1, ACSF2, ADAM23, ADAM32, ADAMTS3, ADCY2, ADRA1B, ADSS2, AFAP1L2, AFDN, AFF1, AFF2, AFF3, AGMO, AGO4, AGPS, AICDA, AIDA, AKAP13, AKT3, ALDH5A1, ALDH7A1, ANK2, ANKRA2, ANKRD10, ANKRD28, ANKRD29, ANKRD36C, ANKRD6, ANKS1A, ANO1, ANO2, ANXA1, ANXA3, ANXA4, ANXA5, AOPEP, AP4B1, APAF1, APBB2, ARGLU1, ARHGAP10, ARHGAP12, ARHGAP18, ARHGAP21, ARHGAP26, ARHGAP33, ARHGEF26, ARHGEF28, ARHGEF37, ARHGEF6, ARHGEF7, ARL15, ARMC2, ARRDC2, ARRDC4, ASAP1, ASAP2, ATG2B, ATL1, ATOSA, ATP10A, ATP10D, ATP9A, ATXN1, AUH, AZIN2, B3GALNT2, BACH2, BAIAP2L2, BCL2L11, BCL7A, BDH2, BEND7, BMP4, BMP5, BMP6, BNIP3L, BOC, BTBD8, C18orf54, C2CD5, C9orf153, CACHD1, CACNA2D1, CALCOCO1, CAPN10, CARMIL1, CASP6, CATSPERG, CCDC125, CCDC171, CCDC191, CCDC68, CCDC7, CCN2, CCND3, CCNG2, CCSAP, CD109, CD99, CDC42BPA, CDHR3, CDK6, CDYL2, CENPC, CEP112, CEP126, CEP192, CEP290, CEP350, CEP44, CEP95, CEP97, CFH, CHAD, CHN1, CHST7, CILK1, CIMIP6, CLCN4, CLEC2D, CLIC6, CLMN, CMKLR2, CNBD1, CNKSR2, CNTN4, COBLL1, COL16A1, COL21A1, COL4A3, COL4A4, COL8A1, COLGALT2, COMP, COPS7B, CORIN, CP, CPEB2, CPEB3, CPED1, CRACD, CRADD, CREBRF, CRELD1, CRIM1, CRISPLD1, CRPPA, CRTC2, CRYBG3, CSAD, CSGALNACT2, CSRNP3, CTBP2, CTDSPL, CTIF, CTTNBP2, CUL4B, CXCL13, CYP19A1, CYP8B1, CYS1, DACH1, DAPK1, DCAF6, DCBLD2, DCDC2C, DDAH1, DENND1A, DENND4C, DERA, DHX40, DHX58, DIAPH1, DIXDC1, DMTF1, DNAI4, DOCK11, DOCK5, DOCK9, DOK6, DPYSL3, DST, DTX4, DUOXA1, DUSP19, DYNC2LI1, DYNLRB2, DYRK2, EAF2, ECHDC2, ECM2, EDIL3, EEF2K, EEIG2, EFR3A, EIF4E3, ELAPOR2, ELF1, ENGASE, ENKD1, ENOX1, ENOX2, ENTREP1, EPDR1, EPHA3, ERCC6, ERO1B, ETV5, EVC, EVI5, EVL, EXOC6, EXT1, EZH1, FAM111A, FAM117B, FAM13A, FARP1, FAT4, FAXDC2, FBF1, FBXL20, FBXO32, FCHO2, FCHSD2, FGD4, FGD5, FGF14, FGFR1OP2, FGL2, FHIT, FMNL2, FMOD, FNBP1, FOSB, FOXN3, FOXO3, FOXP1, FREM1, FRRS1, FRY, FRZB, FSD1L, FZD6, GAB1, GADD45A, GAMT, GAREM1, GATA6, GCNA, GDF6, GLCCI1, GLI3, GLIPR1L2, GLIS1, GLS, GLT8D2, GLYATL2, GNAI1, GNAL, GNB5, GPBAR1, GPCPD1, GPI, GPM6B, GPR137B, GPRC5B, GPT2, GRB10, GRK4, GSN, GULP1, HACE1, HAPLN1, HBA2, HBB, HBP1, HEATR6, HEG1, HERC3, HERPUD2, HEY1, HLA-DMA, HLTF, HMGCLL1, HPS3, HYKK, IFT46, IGF1R, IGF2R, IKZF2, IL16, IL17RD, IMPA1, INPP4A, INPP5A, INSIG2, INTS3, INTU, IPMK, IQGAP2, IQSEC3, IRAK3, IRS1, IRS2, ITGA1, ITGA2, ITGB5, ITGB8, ITPR3, IVNS1ABP, JAM2, JHY, JMY, JPH1, KALRN, KANSL1, KAT2B, KAT6B, KATNAL1, KCNAB1, KCNC4, KCNMA1, KCNQ3, KCNT2, KCTD18, KCTD3, KCTD8, KDM1A, KDM3A, KDM7A, KIAA0586, KIF13A, KIF13B, KIF3C, KIF5C, KIRREL3, KITLG, KLC1, KLF12, KLF2, KLF3, KLF7, KLF8, KLHL24, KLHL29, KLRD1, L3MBTL3, LAMA3, LCA5, LCAT, LDAF1, LDLRAD4, LENG8, LGR4, LHFPL6, LIMCH1, LIN7A, LIPH, LMLN, LMO7, LOXL1, LRP11, LRRC34, LRRC37B, LRRK2, LTA4H, LTBP2, LTBP3, LTC4S, LURAP1L, LZTS3, MAFK, MALRD1, MAMDC2, MAP1B, MAP2, MAP3K3, MAP3K4, MAP3K5, MAP3K6, MAP4K3, MAP6, MARCHF8, MASP1, MBNL3, MBOAT1, MBOAT2, MCF2L2, MCUB, MDFIC, MED13L, MEOX2, METTL4, MFAP5, MIS18BP1, MISP3, MLLT3, MOXD1, MRAP2, MRC1, MRPS31, MTARC2, MTURN, MTUS1, MXD4, MXI1, MYEF2, MYH10, MYO15B, MYO1D, MYO1E, N4BP2L1, NADK, NADK2, NCKIPSD, NDC80, NDE1, NECTIN3, NEDD4, NEK7, NEO1, NFKBIZ, NHS, NIBAN1, NINJ2, NKAIN3, NLRP1, NOD1, NOSTRIN, NOX4, NPAS3, NPDC1, NPIPA1, NRBP2, NREP, NRG3, NRXN3, NTN4, NTNG2, NUBPL, NUMBL, NYNRIN, OGA, OGFRL1, OGT, OMD, OSBPL10, OSBPL6, OSGIN2, OTUD7A, PACSIN2, PAM, PAPLN, PAPSS1, PARD3B, PARP15, PARP4, PCMTD2, PCOLCE2, PCSK6, PDCD4, PDGFA, PDZD2, PDZRN4, PEAK1, PELI1, PELI2, PENK, PER1, PGR, PHKA1, PI16, PIGZ, PIK3CA, PIK3IP1, PINK1, PIP4K2A, PIWIL2, PIWIL4, PKP4, PLA2R1, PLAGL1, PLB1, PLCB4, PLCE1, PLEKHA1, PLEKHH2, PLS3, PLSCR4, PLXDC2, PLXNA2, PNMA2, PNPLA7, POC1B, PODN, PODNL1, PON2, PPIL6, PPM1B, PPP1CB, PPP2R1B, PPP4R1, PRDM8, PREX2, PRICKLE2, PRIMA1, PRIMPOL, PRKAG3, PRKCH, PRKD1, PRKX, PRMT7, PROCR, PROSER2, PRR16, PRSS23, PRTG, PTCH1, PTPDC1, PTPN13, PTPN18, PTPN21, PTPN3, PTPN9, PTPRF, PTPRM, PWWP3B, QPCT, RAB11FIP3, RAB40B, RAB8B, RABL2B, RADIL, RAI2, RALBP1, RANBP17, RANBP9, RAPGEF2, RAPGEF5, RASA2, RASAL2, RASL11B, REPS1, REPS2, RETREG1, RFNG, RFTN2, RGCC, RGL1, RGS11, RGS7BP, RHEBL1, RHOBTB1, RHOBTB3, RIMKLB, RIN2, RMND5A, RNF115, RNF130, RNF217, ROR1, RPS6KA6, RRAS, RSRP1, SAMD5, SAMD9L, SAP30, SCRG1, SCUBE2, SEMA3C, SEPTIN11, SERPINB9, SERTAD2, SESN1, SESN3, SETDB2, SEZ6L, SFRP4, SGIP1, SGK3, SH3GLB2, SH3RF3, SHISA6, SHOC1, SHROOM3, SHROOM4, SIN3B, SIPA1L1, SIPA1L2, SIRT5, SKIL, SLC10A6, SLC12A6, SLC15A2, SLC22A15, SLC25A28, SLC25A40, SLC25A45, SLC35D1, SLC35E2B, SLC35E3, SLC36A1, SLC38A6, SLC41A2, SLC44A1, SLC44A5, SLC46A3, SLC49A4, SLC9C1, SLFN13, SLK, SLX4IP, SMAD7, SMAD9, SMC4, SMC6, SMCO4, SMIM14, SNCAIP, SNX24, SNX7, SOCS2, SORBS1, SORL1, SORT1, SOS2, SOX8, SPATA18, SPATA6, SPEF2, SPOPL, SPRED2, SPTLC3, SSC5D, SSX2IP, ST8SIA4, STK17B, STK38, STK38L, STK39, STX7, SUGCT, SULF1, SULT1C4, SVEP1, SVIP, SWAP70, SYNE1, SYNPO2, SYTL3, SYTL4, TAPT1, TBC1D1, TBC1D12, TBC1D17, TBCK, TCP11L2, TDRD10, TEK, TFDP2, TGFB2, THSD4, TIPARP, TLCD4-RWDD3, TLR1, TLR5, TM7SF3, TMEM117, TMEM131L, TMEM132C, TMEM185A, TMEM204, TMEM50B, TMEM71, TNFRSF25, TNS3, TOP6BL, TP53I3, TP53INP1, TP63, TPD52, TPD52L1, TRIO, TRMT1L, TRMT9B, TSC22D1, TSC22D3, TTC39B, TTC8, TTLL7, UACA, UAP1, UBALD2, ULK1, ULK2, USF2, USP40, USP53, UTRN, VPS26B, WASL, WDR19, WDR48, WDTC1, WEE1, WIPF3, WNT9A, XG, XKR6, YPEL1, YPEL2, YPEL3, ZBTB1, ZDHHC21, ZFHX3, ZMAT1, ZNF117, ZNF227, ZNF233, ZNF235, ZNF280D, ZNF283, ZNF337, ZNF365, ZNF382, ZNF385D, ZNF438, ZNF471, ZNF528, ZNF546, ZNF571, ZNF608, ZNF667, ZNF704, ZNF737, ZNF793, ZNF827, ZNF83, ZNF844

Column: NIHMS1835045-supplement-Supp_table_17.xlsx-TTN_control-Gene
Genes (1060): ABAT, ABCA3, ABCC5, ABCG2, ABI3BP, ABLIM1, ABLIM3, ABO, ABTB3, ACADSB, ACKR4, ACOT7, ACOX3, ACSF2, ADAM23, ADAM32, ADAMTS13, ADAMTS3, ADAMTS6, ADCY2, ADCY7, ADD3, ADGRD1, ADRA1B, ADSS1, ADSS2, AFAP1L2, AFF1, AFF2, AFF3, AGAP1, AGAP3, AGMO, AGO4, AGPAT3, AGPAT4, AGPS, AICDA, AIDA, AJAP1, AK5, AKAP13, AKT3, ALDH5A1, ALDH6A1, ALDH7A1, ANK2, ANKRD10, ANKRD28, ANKRD29, ANKRD36C, ANKRD6, ANKS1A, ANO1, ANO2, ANO4, ANOS1, ANTXR2, ANXA3, ANXA4, AOPEP, AP4B1, APAF1, APBB2, APPL2, ARGLU1, ARHGAP10, ARHGAP18, ARHGAP21, ARHGAP22, ARHGAP25, ARHGAP26, ARHGAP33, ARHGEF26, ARHGEF28, ARHGEF37, ARHGEF6, ARHGEF7, ARID1B, ARL15, ARMC2, ARRDC4, ASAP1, ASAP2, ASCC3, ATF7IP, ATG10, ATG2B, ATL1, ATOSA, ATP10A, ATP10D, ATP9A, ATXN1, AUH, AXIN1, B3GALNT2, BABAM2, BACH2, BAIAP2L2, BBS2, BCL2L11, BCL7A, BDH2, BEND7, BICD1, BICRAL, BLTP1, BMP2K, BMP4, BMP6, BNIP3L, BOC, BPHL, BPTF, BTBD8, BTN3A1, BTRC, C10orf90, C11orf65, C14orf132, C18orf54, C19orf44, C1QTNF7, C2CD5, C2orf92, C5, C9orf153, CA8, CABLES1, CADM1, CALCOCO1, CARMIL1, CASK, CASP6, CASTOR2, CAT, CATSPER2, CATSPERG, CATSPERT, CCDC102B, CCDC125, CCDC171, CCDC180, CCDC191, CCDC28A, CCDC30, CCDC68, CCDC7, CCDC92, CCND3, CCNG2, CCSAP, CD109, CD160, CD163L1, CDC14A, CDC14B, CDC42BPA, CDH11, CDH13, CDH2, CDHR3, CDK15, CDK19, CDK6, CDKL1, CDYL2, CELF2, CENPC, CENPE, CEP112, CEP120, CEP126, CEP192, CEP290, CEP95, CERS6, CFAP70, CFH, CHAD, CHD6, CHN1, CHST7, CILK1, CLASP1, CLCN4, CLIC6, CLMN, CMKLR2, CMYA5, CNBD1, CNKSR2, CNKSR3, CNNM3, CNTN4, CNTRL, COBLL1, COL14A1, COL16A1, COL21A1, COL22A1, COL4A1, COL4A2, COL4A3, COL4A4, COL8A1, COLEC12, COLGALT2, CORIN, CP, CPEB1, CPEB2, CPEB3, CPED1, CPXM2, CRACD, CRADD, CREB3L4, CREBRF, CRELD1, CRIM1, CRISPLD1, CRPPA, CRYBG3, CSAD, CSNK1G1, CSRNP3, CTBP2, CTDSPL, CTIF, CTTNBP2, CUL4B, CXCL13, CYFIP1, CYP19A1, CYP8B1, CYS1, DAAM2, DAPK1, DCBLD2, DCDC2C, DDAH1, DDX60, DDX60L, DEMA1, DENND1A, DENND4C, DENND5B, DENND6B, DERA, DGKE, DGKH, DHX40, DIAPH1, DIP2C, DIPK1C, DIXDC1, DMGDH, DMTF1, DNAAF5, DNAAF9, DNAH1, DNAI3, DNAI4, DOCK1, DOCK11, DOCK5, DOCK9, DOK6, DONSON, DPYSL3, DST, DTWD2, DTX4, DUOXA1, DUSP19, DYNC2LI1, DYNLRB2, DYRK2, DZANK1, DZIP1, EAF2, ECHDC2, ECM2, EDIL3, EDNRA, EEF1A2, EEF2K, EEIG2, EFCAB6, EFHD1, EFR3A, EGFR, EIF4E3, ELAPOR2, ELF1, ENC1, ENOX1, ENOX2, ENPP1, ENTPD5, ENTREP1, EPDR1, EPHA3, ERCC6, ERGIC1, ERRFI1, ESR1, ESYT2, ETV5, EVA1C, EVC, EVI5, EVL, EXOC6, EXT1, EZH1, FAIM, FAM117B, FAM13A, FAM174B, FAM78B, FAM81A, FARP1, FARS2, FAT4, FAXDC2, FBF1, FBXL20, FBXO31, FBXO32, FBXO42, FCHO2, FEM1C, FGD4, FGD5, FGF1, FGF14, FGFR1OP2, FHIT, FIGN, FLI1, FLRT2, FMNL2, FMOD, FNBP1, FNDC5, FNIP2, FOSB, FOXN3, FOXO3, FOXP1, FREM1, FRY, FSD1L, GAB1, GALC, GALNT18, GALNT7, GALR1, GAMT, GANC, GAREM1, GATA6, GATAD1, GCNA, GDF6, GDPD5, GEMIN8, GEN1, GHR, GLCCI1, GLI3, GLIPR1L2, GLIS1, GLS, GLT8D2, GLYATL2, GNAI1, GNAL, GNB5, GNRH1, GOLM1, GPBAR1, GPCPD1, GPI, GPLD1, GPM6B, GPR137B, GPR137C, GPR39, GPT2, GRAMD1C, GRB10, GREB1, GRIA1, GRK4, GSDMB, GSDME, GUCY1A2, GVQW3, HACE1, HAPLN1, HBB, HBP1, HDX, HEBP2, HECA, HEG1, HELB, HEMK2, HERC3, HERC5, HEY1, HLTF, HMGCLL1, HPS3, HS3ST1, HS3ST3A1, HS3ST3B1, HTR4, ICA1L, IFT140, IGF1R, IGSF9B, IKZF2, IL16, IL17D, IL17RD, IL1RAPL1, IMPA1, INPP4A, INPP5A, INSR, INTS3, INTU, IPO11, IQGAP2, IQSEC3, IRAG2, IRAK3, IRS1, IRS2, ITGA1, ITGA10, ITGA2, ITGB5, ITGB8, ITPR3, IVNS1ABP, JAK1, JAM2, JCAD, JHY, JMY, KALRN, KANK1, KANSL1, KAT2B, KAT6B, KATNAL1, KBTBD11, KBTBD12, KCNAB1, KCNIP3, KCNK12, KCNMA1, KCNMB4, KCNQ3, KCNT2, KCTD18, KCTD3, KCTD8, KDM1A, KDM3A, KIAA0586, KIF13A, KIF13B, KIF3C, KIF5C, KIRREL3, KITLG, KL, KLC1, KLF12, KLF3, KLF7, KLF8, KLHL24, KLHL29, KLHL3, KNTC1, L3MBTL3, LAMA3, LAMB1, LDAF1, LDB1, LDLRAD4, LEF1, LENG8, LEPR, LHFPL6, LIFR, LIN7A, LIPH, LMF1, LMLN, LMO7, LMX1A, LONRF2, LRIG3, LRMDA, LRP11, LRRC17, LRRC34, LRRC37B, LRRC66, LRRCC1, LTBP2, LURAP1L, LYRM1, LZTS3, MACF1, MAFK, MALRD1, MAMDC2, MAML3, MAP1B, MAP2, MAP3K3, MAP3K4, MAP3K5, MAP3K6, MAP4, MAP6, MAPK8, MARCHF8, MARF1, MASP1, MB, MBNL3, MBOAT1, MBOAT2, MBP, MCM6, MCOLN3, MCUB, MDFIC, MDGA1, MED13L, MEGF6, MEOX2, METTL24, METTL25, METTL4, MFAP5, MIS18BP1, MLLT3, MME, MOB3B, MOXD1, MRAP2, MRC1, MRPS31, MSH2, MTMR12, MTMR14, MTR, MTSS1, MTURN, MTUS1, MXD4, MXI1, MYEF2, MYH10, MYO15B, MYO1D, MYO1E, MYO9A, N4BP2L1, NAALADL2, NAB1, NALF1, NAP1L1, NBEA, NBPF1, NBPF11, NBPF12, NBPF26, NBPF9, NCAM1, NCKAP5, NCKIPSD, NCOA2, NDC80, NDE1, NDUFAF6, NECTIN3, NEDD4, NEK11, NEO1, NFASC, NFATC2, NFYA, NHS, NHSL1, NIBAN1, NIN, NINJ2, NINL, NKAIN3, NLRP1, NME5, NOX4, NPAS3, NPDC1, NPFFR2, NPHP1, NPPA, NPPB, NRCAM, NREP, NRG3, NRXN3, NTM, NTNG2, NUBPL, NUMBL, NWD1, NYNRIN, OGA, OGFRL1, OGT, OMD, OSBPL10, OSBPL6, P2RY1, PACSIN2, PALM2AKAP2, PAM, PAPLN, PAPSS1, PARD3B, PARP15, PARP4, PC, PCMTD2, PCNX2, PCOLCE2, PCSK6, PDCD4, PDGFA, PDGFD, PDS5A, PDZD2, PDZRN4, PEAK1, PELI2, PHACTR1, PHF21B, PHKA1, PI16, PIGZ, PIK3C3, PIK3CA, PIK3IP1, PINK1, PIP4K2A, PITPNM2, PIWIL4, PLA2R1, PLAGL1, PLB1, PLCB4, PLCE1, PLEKHA1, PLEKHA2, PLEKHG1, PLEKHH2, PLEKHM3, PLSCR4, PLXDC2, PLXNA2, PNMA2, PNPLA7, POC1B, PODN, PODNL1, POFUT3, POLA1, POMK, POSTN, PPIL6, PPM1B, PPM1K, PPP1CB, PPP1R9A, PPP2R1B, PPP2R2B, PRAG1, PRDM6, PRDM8, PRELID2, PREX2, PRICKLE2, PRIMA1, PRIMPOL, PRKAG3, PRKAR1B, PRKAR2B, PRKCE, PRKCH, PRKX, PRMT7, PROCR, PROSER2, PRR16, PRSS23, PRTG, PSTK, PTCH1, PTGR3, PTK2B, PTPDC1, PTPN13, PTPN21, PTPN3, PTPN4, PTPN9, PTPRF, PTPRG, PTPRM, PTPRT, PUS10, PWWP3B, PYROXD2, QPCT, RAB11FIP3, RAB40B, RAB8B, RABEP1, RAD51B, RAD52, RADIL, RAI2, RALBP1, RANBP17, RAPGEF2, RAPGEF5, RARB, RASA2, RASAL2, RASL11B, RBM43, REN, REPS1, REPS2, RETREG1, RETREG3, RFNG, RFTN2, RFX3, RGCC, RGL1, RGS11, RGS7BP, RHEBL1, RHOBTB1, RHOBTB3, RIMKLB, RIMS1, RMDN2, RMND5A, RNF115, RNF125, RNF130, RNF144A, RNF150, RNF217, ROR1, RORA, RPH3AL, RPS6KA5, RPS6KA6, RSRP1, RTTN, RUFY3, RYR3, SAMD5, SAMD9L, SAP25, SCN7A, SCUBE2, SEMA6C, SENP7, SEPTIN11, SERP2, SERTAD2, SESN1, SESN3, SETD3, SETDB2, SEZ6L, SFRP4, SFXN4, SFXN5, SGIP1, SGK3, SH2D4A, SH3BGRL, SH3BP4, SH3RF3, SH3YL1, SHISA6, SHOC1, SHROOM1, SHROOM3, SHROOM4, SIN3B, SIPA1L1, SIRT5, SLC10A6, SLC12A6, SLC15A2, SLC1A1, SLC1A7, SLC22A15, SLC25A40, SLC25A45, SLC35D2, SLC35E3, SLC36A1, SLC38A6, SLC39A10, SLC41A2, SLC43A1, SLC44A1, SLC44A5, SLC46A3, SLC4A8, SLC66A2, SLC9B1, SLITRK4, SLX4IP, SMAD7, SMAD9, SMARCAL1, SMC6, SMOC2, SNCAIP, SNX24, SNX30, SNX7, SOCS2, SORBS1, SORL1, SORT1, SOS2, SOX13, SPATA18, SPATA6, SPECC1, SPEF2, SPIN1, SPINK13, SPOPL, SPRED1, SPRED2, SPTLC3, SRD5A1, SRD5A3, SSH1, SSX2IP, ST8SIA4, STAMBPL1, STK17B, STK24, STK38, STK39, STON2, STX7, STYXL1, SUGCT, SULF1, SULT1C4, SUPT3H, SUSD4, SVEP1, SVIL, SVIP, SWAP70, SYNE1, SYNE2, SYNPO2, SYT17, SYTL2, SYTL3, SYTL4, TAFA5, TARBP1, TASOR, TBC1D1, TBC1D12, TBC1D19, TBC1D32, TBC1D9, TBCK, TBX15, TCEANC, TCP11L1, TCP11L2, TDRD1, TDRD10, TEK, TEKTIP1, TENM4, TESPA1, TET2, TFDP2, TGFB2, THBS4, THSD4, TIPARP, TIPE3, TK2, TLCD4-RWDD3, TLR5, TM7SF3, TMEM107, TMEM116, TMEM117, TMEM131L, TMEM132C, TMEM144, TMEM44, TMEM50B, TMEM71, TMEM8B, TMPO, TNFRSF25, TNS3, TOP6BL, TP53INP1, TPD52L1, TPK1, TPRN, TRIM23, TRIO, TRMT1L, TRMT2B, TRMT9B, TRPC1, TSC22D1, TSHZ1, TSNARE1, TTC12, TTC21A, TTC39B, TTC7A, TTC7B, TTC8, TUB, TUFT1, TXNL4A, TXNRD3, UACA, UBALD2, UBN2, ULK1, ULK2, UNKL, USP40, USP53, USP54, UST, UTRN, VAV3, VIPR2, VPS26B, WARS2, WASF2, WDFY2, WDR27, WDR31, WEE1, WHRN, WIPF3, WNK2, WNT9A, WTIP, XG, XPO1, YPEL1, YPEL2, ZBED8, ZBTB16, ZBTB20, ZBTB4, ZC3H12B, ZC3HAV1L, ZDHHC21, ZFAND5, ZFHX2, ZFHX3, ZFP28, ZFP30, ZFP90, ZFYVE28, ZKSCAN3, ZMAT1, ZNF14, ZNF227, ZNF229, ZNF233, ZNF234, ZNF235, ZNF236, ZNF263, ZNF273, ZNF274, ZNF280D, ZNF287, ZNF337, ZNF345, ZNF347, ZNF365, ZNF382, ZNF385D, ZNF418, ZNF420, ZNF438, ZNF439, ZNF441, ZNF442, ZNF470, ZNF471, ZNF512B, ZNF527, ZNF528, ZNF532, ZNF546, ZNF571, ZNF577, ZNF610, ZNF618, ZNF667, ZNF674, ZNF704, ZNF710, ZNF726, ZNF727, ZNF737, ZNF793, ZNF827, ZNF83, ZNF844, ZNF85, ZNF98, ZNF99
